Paper: PMC3275202
Source: Rummagene, which extracts columns of genes from supplementary tables. Genes are given as human symbols even where the study used another organism, and not in the table's order.

Column: e-68-0o447.pdf-0-Unnamed_0
Genes (10): C12orf57, C2, C3, C4A, C5, C6, C7, C9, HSPB8, RLN2
